Source: Rummagene, which extracts columns of genes from supplementary tables. Genes are given as human symbols even where the study used another organism, and not in the table's order.

Genes (434): ABCB1, ABCC2, ABCC4, ABCG2, ABL1, ABL2, ABRAXAS1, ACVR1B, ADGRA2, AKT1, AKT2, AKT3, ALK, ALOX12B, AMER1, APC, APCDD1, AR, ARAF, ARFRP1, ARID1A, ARID1B, ARID2, ASXL1, ATM, ATR, ATRX, AURKA, AURKB, AXIN1, AXL, BACH1, BAP1, BARD1, BCL2, BCL2A1, BCL2L1, BCL2L2, BCL6, BCOR, BCORL1, BCR, BLM, BMPR1A, BRAF, BRCA1, BRCA2, BRD4, BRIP1, BTG1, BTK, CARD11, CASP8, CBFB, CBL, CCN6, CCND1, CCND2, CCND3, CCNE1, CD274, CD79A, CD79B, CDC73, CDH1, CDH2, CDH20, CDH5, CDK12, CDK4, CDK6, CDK8, CDKN1A, CDKN1B, CDKN2A, CDKN2B, CDKN2C, CEBPA, CHD2, CHD4, CHEK1, CHEK2, CHUK, CIC, CRBN, CREBBP, CRKL, CRLF2, CSF1R, CTCF, CTNNA1, CTNNB1, CUL3, CUL4A, CUL4B, CYLD, CYP17A1, CYP1B1, CYP2C19, CYP2C8, CYP2D6, CYP3A4, CYP3A5, DAXX, DDR1, DDR2, DICER1, DIS3, DNMT3A, DOT1L, DPYD, EGFR, EMSY, EP300, EPHA3, EPHA5, EPHA6, EPHA7, EPHB1, EPHB4, EPHB6, ERBB2, ERBB3, ERBB4, ERCC2, ERCC4, ERG, ERRFI1, ESR1, ESR2, ETV1, ETV4, ETV5, ETV6, EWSR1, EZH2, FANCA, FANCC, FANCD2, FANCE, FANCF, FANCG, FANCI, FANCL, FANCM, FAS, FAT1, FAT3, FBXW7, FCGR3A, FGF10, FGF12, FGF14, FGF19, FGF23, FGF3, FGF4, FGF6, FGF7, FGFR1, FGFR2, FGFR3, FGFR4, FH, FIP1L1, FLCN, FLT1, FLT3, FLT4, FOXL2, FOXP1, FRS2, FUBP1, GABRA6, GALNT12, GATA1, GATA2, GATA3, GATA4, GATA6, GEN1, GID4, GLI1, GNA11, GNA13, GNAQ, GNAS, GREM1, GRIN2A, GRM3, GSK3B, GSTP1, H3-3A, HGF, HLA-A, HLA-B, HLA-C, HNF1A, HOXB13, HRAS, HSD3B1, HSP90AA1, IDH1, IDH2, IGF1, IGF1R, IGF2, IGF2R, IKBKE, IKZF1, IL7R, INHBA, INPP4B, INSR, IRF2, IRF4, IRS2, ITPA, JAK1, JAK2, JAK3, JUN, KAT6A, KDM5A, KDM5C, KDM6A, KDR, KEAP1, KEL, KIT, KLHL6, KMT2A, KMT2C, KRAS, LMO1, LRP1B, LRP2, LRP6, LTK, LYN, LZTR1, MAGI2, MAN1B1, MAP2K1, MAP2K2, MAP2K4, MAP3K1, MAP3K13, MCL1, MDM2, MDM4, MED12, MEF2B, MEN1, MERTK, MET, MITF, MKNK1, MKNK2, MLH1, MPL, MRE11, MSH2, MSH6, MST1R, MTHFR, MTOR, MUTYH, MYB, MYC, MYCL, MYCN, MYD88, NBN, NCOR1, NF1, NF2, NFE2L2, NFKBIA, NKX2-1, NOTCH1, NOTCH2, NOTCH3, NOTCH4, NPM1, NQO1, NRAS, NRP2, NSD1, NTRK1, NTRK2, NTRK3, NUDT1, NUP93, PAK3, PAK5, PALB2, PARP1, PARP2, PARP3, PARP4, PAX5, PBRM1, PDCD1LG2, PDGFRA, PDGFRB, PDK1, PHLPP2, PIK3C2B, PIK3C2G, PIK3C3, PIK3CA, PIK3CB, PIK3CG, PIK3R1, PIK3R2, PLCG2, PMS2, PNRC1, POLD1, POLE, PPARG, PPP2R1A, PRDM1, PREX2, PRKAR1A, PRKCI, PRKDC, PRKN, PRSS1, PRSS8, PTCH1, PTCH2, PTEN, PTPN11, PTPRD, QKI, RAC1, RAD50, RAD51, RAD51B, RAD51C, RAD51D, RAD52, RAD54L, RAF1, RANBP2, RARA, RB1, RBM10, REL, RET, RICTOR, RNF43, ROS1, RPA1, RPTOR, RSPO2, RUNX1, RUNX1T1, SDHA, SDHB, SDHC, SDHD, SETD2, SF3B1, SH2B3, SLC19A1, SLC22A2, SLCO1B3, SLIT2, SMAD2, SMAD3, SMAD4, SMARCA4, SMARCB1, SMARCD1, SMO, SNCAIP, SOCS1, SOD2, SOX10, SOX2, SOX9, SPEN, SPOP, SPTA1, SRC, STAG2, STAT3, STAT4, STK11, SUFU, SULT1A1, SYK, SZRD1, TAF1, TBX3, TEK, TENT5C, TERT, TET2, TGFBR2, TIPARP, TMPRSS2, TNF, TNFAIP3, TNFRSF14, TNKS, TNKS2, TOP1, TOP2A, TP53, TP53BP1, TPMT, TRRAP, TSC1, TSC2, TSHR, TYMS, TYRO3, U2AF1, UGT1A1, UMPS, VEGFA, VHL, WT1, XPO1, XRCC2, XRCC3, ZBTB2, ZNF217, ZNF703, ZNRF3
Column: 41379_2020_584_MOESM2_ESM.xlsx-Sheet1-Supplemental_Table_1_Complete_list_of_all_sequenced_genes_in_the_FoundationOne_T7_platform
Caption: The Western Institutional Review Board (Protocol No. 20**1**)  Supplemental Table 1

Paper: PMC7685972
